Source: Rummagene, which extracts columns of genes from supplementary tables. Genes are given as human symbols even where the study used another organism, and not in the table's order.

Genes (21): CCNB1, CCND1, CDC20, CENPA, CKS2, CRABP2, CSRP2, EDN3, FGFR1, GATA2, HPGD, IHH, MCM7, MLLT11, MMP11, MMP7, MSX1, MSX2, OLFM1, SFRP4, TRH
Column: 1477-7827-9-14.nxml--Gene_Symbol
Caption: over-represented in our endometrial gene cluster were determined. The results are listed in Table **6**  Transcription factor binding sites (TFBS) over represented in up- and down- regulated genes from CERTLTranscription factor nameE47SREBP1ARNTHNF1HNF-1HbBR-C Z1BR-C Z4HFH-2HFH-3FOXJ2NFYE2F1DEAF1

Genes (13): E2F1, ELK1, FOXF2, JUN, MECOM, MYEF2, NR2F2, PBX1, SOX5, SREBF1, SRF, TCF12, TCF3
Column: 1477-7827-9-14.nxml--Down-regulated_genes

Genes (8): ARNT, DEAF1, E2F1, FOXI1, FOXJ2, HNF1A, SREBF1, TCF3
Column: 1477-7827-9-14.nxml--Unnamed_5

Paper: PMC3040129
